Source: Rummagene, which extracts columns of genes from supplementary tables. Genes are given as human symbols even where the study used another organism, and not in the table's order.

Genes (7): ELOVL1 ELOVL2 ELOVL3 ELOVL4 ELOVL5 ELOVL6 ELOVL7
Column: 12864_2022_8932_MOESM9_ESM.xls-Table_S7-Table_S7_Gene_specific_primers_used_for_qRT-PCR; 12864_2022_8932_MOESM4_ESM.xls-Table_S3-Table_S3_Putative_ERE_and_AP1_element_in_chicken_ELOVL_genes_promoter
Caption: NCBI Primer-BLAST (https://www.ncbi.nlm.nih.gov/tools/primerblast/) and synthesized by Sangon Biotech Co. Ltd. (Shanghai, China) (Additional file **9**)  Additional file 9: Table S7. Gene specific primers used for qRT-PCR

Paper: PMC9575239
